Paper: PMC5364847
Source: Rummagene, which extracts columns of genes from supplementary tables. Genes are given as human symbols even where the study used another organism, and not in the table's order.

Column: mmr-15-02-0657.nxml--Gene
Caption: including 21 nonsynonymous SNVs, 2 indels in coding exons and splicing mutations in introns (**Table III**)  Nonsynonymous single nucleotide variants and indels identified from targeted exome resequencingMUTYHEPCAMMSH6APCPMS2METNBNBMPR1AMEN1ATMBRCA2MLH3TP53FLCNAXIN2EXT1PTEN
Genes (17): BMPR1A MUTYH NBN APC MET MLH3 BRCA2 PTEN EXT1 MSH6 MEN1 AXIN2 EPCAM TP53 PMS2 FLCN ATM
